Paper: PMC2970726
Source: Rummagene, which extracts columns of genes from supplementary tables. Genes are given as human symbols even where the study used another organism, and not in the table's order.

Column: v1.xml-TABLE_2-Disease
Genes (9): CFTR, CLRN1, ELP1, GNE, HEXA, MCOLN1, PAEP, PCDH15, SMPD1
